Paper: PMC11011321
Gene lists read by software from the paper's tables and supplementary files (Rummagene). Names were converted to human gene symbols, whatever the organism studied; row order is not kept.

Column: cells-13-00608.nxml-Table_1-Gene
Genes (9): RAD21L1 ESCO1 SMC1A SMC3 WAPL STAG2 NIPBL ESPL1 PDS5B
